Paper: PMC10591828
Gene lists read by software from the paper's tables and supplementary files (Rummagene). Names were converted to human gene symbols, whatever the organism studied; row order is not kept.

Column: nihms-1933919.nxml--Target_brain; nihms-1933919.nxml--Target_liver
Caption: DHHC3DHHC7DHHC9DHHC14DHHC17DHHC21DHHC23APT1APT2
Genes (5): ZDHHC17, ZDHHC21, ZDHHC3, ZDHHC7, ZDHHC9
